Gene lists read by software from the paper's tables and supplementary files (Rummagene). Names were converted to human gene symbols, whatever the organism studied; row order is not kept.

Genes (84): ABCD3 ACADSB ADRA2A AHCYL1 ARL6IP5 ATP5MC2 BCL2 CAD CCNC CCNE1 CCT4 CCT7 CDK16 CDKN3 CKS2 CNR1 CREBBP CSE1L CTSC CTSL CX3CR1 CYTH1 DDOST DDX11 DOCK3 FKBP1A GABRD GATA3 GEMIN4 GGH GTPBP1 GUCA1A HMMR IER2 INSR ITIH1 ITIH3 ITPR3 KDM3B KYNU LRRC17 MAD2L1 MCM4 MNDA MSX2 MYBL2 NDP NHERF2 NPHP1 NPRL3 NPY1R OMD PCM1 PCMT1 PEX12 PFKP PPP1CB PPP1R12A PPP2R5C PPP3CC PTDSS1 PTP4A2 PTPRT RNASE4 SF3B4 SFRP4 SHBG SKAP1 SLC12A5 SLC25A1 SLC3A2 SLC6A12 SLCO1A2 TFDP1 TIMP1 TRAF3 TROAP TXNRD1 UBE2A UBE2S USP13 VEGFA YWHAZ YY1
Column: 1471-2164-5-94-S7.xls-Sheet1-Unnamed_1
Caption: protein 4. A complete list of the meta-signature genes can be found in the **Additional file 7**  Additional File 7Meta-signature gene list. The excel file contains a list of Unigene ID, gene symbol, and full name of the 90 genes in the meta-signature  Click here for file

Paper: PMC544889
